Gene lists read by software from the paper's tables and supplementary files (Rummagene). Names were converted to human gene symbols, whatever the organism studied; row order is not kept.

Genes (18): TPM1, PEAR1, GRIPAP1, IRF2BP2, MEF2D, SLC25A44, TPR, FRMD5, VPS13D, RCSD1, JAK1, FLVCR1, PLEKHA6, ETV6, LMNA, HOMER2, ACO1, TPM3
Column: pone.0270571.s003.docx-0-n
Caption: with NTRK1; the most common NTRK1 fusion partners were TPM3 (26%) and LMNA (22%) (**S1 Table**)  Gene fusion partners in the NTRK+ cohort.Abbreviations: NTRK+, neurotrophic tropomyosin receptor kinase fusion positive.(DOCX)  Click here for additional data file

Paper: PMC9359555
